Source: Rummagene, which extracts columns of genes from supplementary tables. Genes are given as human symbols even where the study used another organism, and not in the table's order.

Genes (6): ACY3, CA1, HBB, MBP, SCN2A, VEGFA
Column: 12864_2018_5318_MOESM1_ESM.docx-0-Gene
Caption: 89.4 billion bases were obtained after stringent quality assessment and data filtering (Additional file **1**)  Table S1. RT-qPCR primers for validation of RNA-Seq data. Table S2. Illumina sequencing data for analyzed samples. Table S3. Length distribution of assembled unigenes. Table S4. Functional annotation results for L. mandarinus and L. brandtii transcriptomes. Table S6. GO terms significant enriched for up- and downregulated DEGs in L. mandarinus and L. brandtii. Table S7. Genes associated with the GO term “peptidase activity” among up- and downregulated DEGs in L. mandarinus. Table S8. KEGG pathways enriched for up- and downregulated DEGs in L. mandarinus and L. brandtii under acute hypoxia. Figure S1. DEGs in the brain of L. mandarinus and L. brandtii under chronic hypoxia vs. normoxia. FC, fold change; FDR, false discovery rate. Red, blue, and green dots represent up- and downregulated and unchanged genes, respectively. (DOCX 481 kb)

Paper: PMC6290494
